Paper: PMC11507457
Source: Rummagene, which extracts columns of genes from supplementary tables. Genes are given as human symbols even where the study used another organism, and not in the table's order.

Column: genes-15-01287.nxml-Table_2-Target
Genes (7): ADAM10, DCTPP1, ERCC3, HSPA1A, PRDX1, PRKDC, TAB1
